Paper: PMC13710410
Gene lists read by software from the paper's tables and supplementary files (Rummagene). Names were converted to human gene symbols, whatever the organism studied; row order is not kept.

Column: v1.xml-Table_2-Enzyme; v1.xml-Table_4-CYP_enzyme; CPT-9999-0-s001.docx-2-CYP_enzyme
Genes (5): CYP1A2 CYP2C19 CYP2C8 CYP2C9 CYP2D6

Column: CPT-9999-0-s001.docx-0-Enzyme; CPT-9999-0-s001.docx-1-Enzyme
Genes (6): CYP1A2 CYP2C19 CYP2C8 CYP2C9 CYP2D6 CYP3A4
